Paper: PMC7774874
Gene lists read by software from the paper's tables and supplementary files (Rummagene). Names were converted to human gene symbols, whatever the organism studied; row order is not kept.

Column: v1.xml-Table_1-Gene
Genes (13): TCF3, MEF2D, EBF1, ETV6, ARID5B, ZNF384, IKZF1, BTG1, GATA3, CEBPE, ERG, IKZF3, PAX5
